Source: Rummagene, which extracts columns of genes from supplementary tables. Genes are given as human symbols even where the study used another organism, and not in the table's order.

Genes (15): ANXA1, APOA1, CRP, CYP21A2, GDF15, KCNIP4, MIF, MRS2, PKM, PRDX1, SERPINA1, SERPINA3, TFF3, TFRC, TIMP1
Column: 12014_2017_Article_9163.nxml--Abbreviation
Caption: assessed for CRC signal in a high-multiplex, targeted-mass spectrometry discovery and validation study [17], (**2**)  Protein targets across the five multiplexed panels, showing allowable ranges of analytical parametersA1AGA1ATAPOA1CO3HPTAACTCAH1CLUSCO9CRPDPPIVSAATFRCCALPCATDGDF15GELSSEPRTIMP1ANXA1CEAGARSMIFTFF3PKM2PRDX1PSGL

Paper: PMC5526294
